Paper: PMC8263939
Gene lists read by software from the paper's tables and supplementary files (Rummagene). Names were converted to human gene symbols, whatever the organism studied; row order is not kept.

Column: fonc-11-597536.nxml--MvsN
Caption: Core network nodes were identified in the seven Validation datasets. They were presented in **Table 2**  Illustration of Core network DEGs in Validation datasetsTCGASGK1EIF2S2TRIB3DARSRFC3ETHE1TOP2ACKS2SORDPSMA7GPX3MAD2L1SQORTSTGINS1Up…COL1A2CTSHMT2ACOL5A2
Genes (19): ATF5 CDC6 COL1A2 COL4A1 COL5A2 DARS1 ETHE1 LGALS4 OAS1 P4HA1 PTP4A1 SORD SQOR TMEM131 TMPO TRIB3 TRIM31 TST TWF1

Column: fonc-11-597536.nxml--Unnamed_4; fonc-11-597536.nxml--Unnamed_7
Genes (19): CKS2 COL1A2 COL5A2 CTSH DARS1 EIF2S2 ETHE1 GINS1 GPX3 MAD2L1 MT2A PSMA7 RFC3 SGK1 SORD SQOR TOP2A TRIB3 TST
